Paper: PMC4372727
Gene lists read by software from the paper's tables and supplementary files (Rummagene). Names were converted to human gene symbols, whatever the organism studied; row order is not kept.

Column: v1.xml-Table_1-Target_Gene
Genes (7): ACVR1B APAF1 DHFR DUSP16 E2F2 H2AX SLC4A1
